Paper: PMC12181414
Source: Rummagene, which extracts columns of genes from supplementary tables. Genes are given as human symbols even where the study used another organism, and not in the table's order.

Column: 41523_2025_778_MOESM1_ESM.pdf-0-ACVR2A
Genes (19): AFF3, AKT1, ALK, AMER1, APC, AR, ARID1A, ARID1B, ARID2, ATM, ATR, AXIN1, BCOR, BRAF, BRCA1, BRCA2, CAMTA1, CASP8, CDH1

Column: 41523_2025_778_MOESM1_ESM.pdf-0-CDKN2A
Genes (19): CREBBP, CTNNB1, DDR2, DICER1, DNMT3A, EGFR, EP300, ERBB2, ERBB3, ERBB4, ERCC2, ESR1, FAT1, FAT4, FBXW7, FGFR3, FHIT, FOXA1, FOXP1

Column: 41523_2025_778_MOESM1_ESM.pdf-0-GATA3
Genes (19): GNAS, GPC3, GPHN, GRIN2A, HLA-A, HRAS, IDH1, KDM6A, KEAP1, KMT2A, KMT2C, KMT2D, KRAS, LRP1B, MAP3K1, MET, NCOR1, NCOR2, NF1

Column: 41523_2025_778_MOESM1_ESM.pdf-0-NFE2L2
Genes (19): NOTCH1, NOTCH2, NRAS, NSD1, NTRK3, PDE4DIP, PIK3CA, PIK3R1, PREX2, PTEN, PTPN13, PTPRB, PTPRT, RAD51B, RB1, RBM10, RNF213, RNF43, RSPO2

Column: 41523_2025_778_MOESM1_ESM.pdf-0-SETD2
Genes (14): SMAD4, SMARCA4, SPOP, STAG2, STK11, TBX3, TCF7L2, TP53, TRRAP, TSC1, TSC2, TSHR, ZFHX3, ZNF521
